Paper: PMC8120901
Gene lists read by software from the paper's tables and supplementary files (Rummagene). Names were converted to human gene symbols, whatever the organism studied; row order is not kept.

Column: 13104_2021_5600_MOESM2_ESM.xlsx-Sheet1-H_sapiens
Caption: and found that carbohydrate metabolic processes were well conserved among these species (Additional file **2**)  Additional file 2: Table S4. Reconstructed glycolysis/gluconeogenesis pathway from eight stick insect species based on the KEGG pathway database
Genes (29): ACSS2, ACSS3, ADH5, ALDOA, DLAT, ENO1, ENO2, ENO3, FBP1, FBP2, G6PC2, GALM, GAPDH, GPI, HK1, HK2, LDHA, LDHB, PCK2, PDHA1, PDHA2, PFKL, PFKM, PFKP, PGAM1, PGAM2, PGK1, PKM, TPI1
